Paper: PMC12098209
Source: Rummagene, which extracts columns of genes from supplementary tables. Genes are given as human symbols even where the study used another organism, and not in the table's order.

Column: 11481_2025_Article_10215.nxml-Table_1-Gene_Symbol_for_α-synuclein_Pathology
Genes (11): EIF4G1 GAK GCH1 GIGYF2 LRRK2 MAPT PLA2G6 SNCA SNCB SNCG SYT11

Column: 11481_2025_Article_10215.nxml-Table_1-Gene_Symbol_for_Mitochondrial_Dysfunction
Genes (8): FBXO7 HTRA2 PARK7 PINK1 PRKN TIMM21 TIMM23 TOMM20

Column: 11481_2025_Article_10215.nxml-Table_1-Gene_Symbol_for_Dysfunctional_Protein_Clearance_Systems
Genes (13): ATP13A2 DNAJC13 DNAJC6 GBA1 LAMP1 LAMP2 LAMP3 LAMP5 MAP1LC3B2 SYNJ1 UCHL1 VPS13C VPS35

Column: 11481_2025_Article_10215.nxml-Table_1-Gene_Symbol_for_Inflammation
Genes (5): BST1 CCL5 HLA-DRB5 IL2 TSPO

Column: 11481_2025_Article_10215.nxml-Table_1-Gene_Symbol_for_Relevant_Pharmacogenes
Genes (6): COMT DRD1 DRD2 DRD3 DRD4 SLC6A3
